Paper: PMC5522771
Gene lists read by software from the paper's tables and supplementary files (Rummagene). Names were converted to human gene symbols, whatever the organism studied; row order is not kept.

Column: v1.xml-Table_2-Unnamed_0
Genes (29): CSN3 RBM15B NFYA NR1D1 ITGA3 CRLF1 PM20D1 CAPN3 MFAP3 ASB16 KCNK17 PCDHB3 ZNF615 TAS2R46 CD1D U2AF1L4 FAM117A ZNF610 HSPB7 ABCD3 CCDC190 TCERG1L LCOR PRPF38A KCTD15 GSX2 DHDH IFNL1 OR14A16

Column: v1.xml-Table_4-Unnamed_3
Genes (17): KCNIP4 NT5DC3 MEIOB EOGT HEPACAM2 PSPC1 GALNT10 PCCB TANGO6 R3HDM2 CCDC190 MEF2B C12orf75 TMEM132D PUS10 PTGDR HMHB1
